Source: Rummagene, which extracts columns of genes from supplementary tables. Genes are given as human symbols even where the study used another organism, and not in the table's order.

Genes (6): EMP3, CD99L2, ITGA5, SYDE1, ZEB1, VIM
Column: oncotarget-06-22098.nxml--Unnamed_0
Caption: morphology (colony compaction) (Figure 2A). The optimization of this siRNA screen is described elsewhere [**1**]  Summary of functional relevance of six mesenchymal genesSymbolCD99L2EMP3ITGA5SYDE1VIMZEB1

Paper: PMC4673149
